Paper: PMC2733092
Gene lists read by software from the paper's tables and supplementary files (Rummagene). Names were converted to human gene symbols, whatever the organism studied; row order is not kept.

Column: grsb-2008-177.nxml--Gene_symbol
Caption: expressed miRNAs had also binding sites in the upstream region of the same miRNAs (**Table S4**)  Biological roles for TFs with binding sites upstream of miRNA target genes. The highlighted TFs represent composite loops where the TF binds to a miRNA but is also a target for the same miRNA. All interactions are supported by published data, with key references listed belowPBX1PPARγHIF1αRFX1SOX5
Genes (7): COL10A1, COL1A1, COL2A1, GAPDH, RPL19, RUNX2, SOX9

Column: grsb-2008-177.nxml--Target_gene
Genes (5): BGLAP, COL10A1, COL1A1, RUNX2, SOX9
